Gene lists read by software from the paper's tables and supplementary files (Rummagene). Names were converted to human gene symbols, whatever the organism studied; row order is not kept.

Genes (5): BMI1, CXCL8, MME, POU5F1, SOX2
Column: 12885_2021_9025_MOESM3_ESM.docx-0-Name
Caption: from Shanghai Shenggong Co., Ltd; the sequences of the primers are shown in Table **S1**  Additional file 3

Paper: PMC8638179
